Paper: PMC6357343
Source: Rummagene, which extracts columns of genes from supplementary tables. Genes are given as human symbols even where the study used another organism, and not in the table's order.

Column: 12920_2019_Article_472.nxml--Gene
Caption: Forty one mRNA biomarkers (Table **1**)  Forty one mRNA biomarkers with relationship to coexpressed lncRNAs (qvalue< 0.05 for mRNA and qvalue < 0.05 for lncRNA)DBHHEBP1ENDOUFAM58ACDK4CHRNA4SMARCC1ARMC9FLVCR1SRD5A2RPSACTSOHM13SOD1SLC3A2MBNL2SHBGPARGHADHAMAPKAPK5MRPS16MYLKSPP1NUF2MMAARABL2BTAOK1ARL17ALMCD1KYNUPELP1EPN2DTYMKNASPF11FMO4NMRK1NR1I2
Genes (38): ARL17A ARMC9 CCNQ CDK4 CHRNA4 CTSO DBH DTYMK ENDOU EPN2 F11 FLVCR1 FMO4 HADHA HEBP1 HM13 KYNU LMCD1 MAPKAPK5 MBNL2 MMAA MRPS16 MYLK NASP NMRK1 NR1I2 NUF2 PARG PELP1 RABL2B RPSA SHBG SLC3A2 SMARCC1 SOD1 SPP1 SRD5A2 TAOK1
